Source: Rummagene, which extracts columns of genes from supplementary tables. Genes are given as human symbols even where the study used another organism, and not in the table's order.

Genes (854): PTPRD, FOXD4, KCNK7, TMEM200B, TDRD9, KBTBD12, CLDN3, MAGEA6, MMP2, PTPRCAP, ERO1B, TBX1, TNC, CD48, PAX1, SUN3, SLC7A5, GJB7, HTRA1, TMPRSS3, LYPD6, B3GNT4, PLEKHG7, LCE3E, CHAD, RNF212, IGFBP6, FN1, TMEM156, KRT86, SNX31, PCDHGA1, EVA1A, MUC12, ZNF879, USP2, CEL, TNNI3, SLURP1, AP3B2, FAM25G, PPP1R1C, ZYG11A, ZNF711, ARHGAP26, KRTDAP, CAMK2N1, LPCAT1, CAV2, CYP2E1, C3orf70, TMEM63C, DEFB103A, LAMA1, MYO1B, CEACAM7, RIBC2, ATP13A4, KRT8, MAJIN, SLC5A1, MMP10, TACR2, ZMYND10, STOX1, FABP5, TLX2, ALX3, GJA1, COL17A1, KLK12, GZMK, IGFL3, MAB21L4, CERS3, FOXE3, XKR4, CEACAM5, CFAP20DC, LGALS7B, DMRT3, SCG5, PRR9, RAB3B, PLA2G4E, ENPP5, PCDHB2, ZNF474, ZFHX2, MCIDAS, SHCBP1L, ANKRD1, BCL2L14, RTKN2, PRPH, MMP17, FSCN1, ATP2C2, CA12, KCNB2, GBX1, STAG3, PRSS3, ME1, SPEG, WNK2, SIRPG, FAAH2, KLK6, KEL, KRT14, DLX2, POPDC3, LRRC17, BEST2, C2orf15, SLCO1B3, EXOC3L4, AMIGO2, CYP39A1, SBSN, DCST2, C1QTNF6, UPB1, LRRN1, DAPL1, GABRA3, MMP13, TLX3, CYP4B1, OLFM2, VSIG8, AKNAD1, F2RL2, CCDC160, NEFL, TJP3, ADGRG5, DMRTA2, COL4A4, EML1, ADH7, KLK11, IRX4, GLI1, BNC1, LHX2, INHBA, ADAMTS15, RNF222, CRB2, MYH1, CCDC92B, PNMA3, INHBB, MT2A, AGR2, KPLCE, PARD3B, PXDN, CDSN, SLC7A11, ZIC2, KANK4, PPP2R2C, MGAT3, JPH2, NEXMIF, NRIP3, DGKI, SLC35F3, ADAM28, CACNA1D, CSAG3, SERPINE1, COL5A3, KLK4, TENM2, CES1, ZBED3, CLDN10, OLFM1, MSX2, DNAH10, NUP210, KATNAL2, COL5A1, ADAM22, FDCSP, GP1BA, PCSK1, ST6GALNAC1, IKZF2, CERCAM, C5orf46, CDA, ANKRD34B, NT5E, GBX2, NEFM, PLPP4, IGFL1, ZFY, ACTC1, CST6, BCL2L15, FAM171A1, CDH13, SPOCD1, DNAH17, ACTN1, FAM89A, TCEAL7, MROH7, PLAC8, TLE2, SDR9C7, SMTN, PPP1R27, COL11A1, ZDHHC23, KRT6A, ILDR1, NUGGC, EYA2, C19orf33, SLC47A2, NAP1L2, SLC16A8, KRT24, SCARA5, RNASE7, FBLIM1, SIX2, INA, RIMBP2, HUNK, KRT16, KRT13, CDK6, AZGP1, POSTN, C11orf21, CACNA1B, ZNF280B, SPTLC3, CYP26B1, SOX21, CMKLR2, TUBB3, DACT1, CBS, HSPA12A, ZNF541, HS3ST4, NPPC, TLCD4, SLC13A5, COL1A1, NGF, PON3, ZNF556, SALL1, MMP3, ZNF469, TENT5C, PCDHGC5, SRPX, PI3, KCNA3, ROPN1B, ARSI, PROCR, DDX25, IGSF10, SV2B, KRT6B, COL12A1, RAD9B, AGPAT4, PLCXD2, SLC6A11, BFSP2, SNCB, EPGN, FEZ1, CSAG1, MANSC1, GAST, TMSB15A, ZNF396, AMH, SP5, CP, ONECUT2, C2CD4D, ELF3, MN1, SMPX, MAP4K1, FADD, RGL4, FOXD3, CELF4, POU4F1, EN1, AK4, BEAN1, SLC9A2, FAM222A, THBS2, SLC6A2, CYP4X1, C14orf39, RUNDC3A, SYT12, SMIM22, FCGBP, PRRG1, PSIP1, CCBE1, CFAP251, TRMT9B, BCHE, ZPBP2, MAP2, TMEM158, PLAU, TMEM178B, KCNJ15, SLC7A2, ARSJ, GLI2, ISM2, TAF7L, CYP4Z1, HKDC1, PPBP, AMY2B, KCNG3, KLK13, NIPSNAP3B, KRT1, RORB, RBP5, TMEM150C, MMP11, RIC3, ICA1, SYNC, DRC9, PYGL, WFDC12, RGS20, HAAO, BEX2, SLC44A5, SLC5A10, KNDC1, DSC1, SOX14, RHBDL3, DKKL1, SCML2, EFNB3, MYL2, ENPP4, SOX30, L3MBTL4, AMY1C, SPOCK1, DDX3Y, FAP, CCNA1, SCN4B, FLNC, CAV1, SLC2A4, TCHH, MAGEA2, NMU, KRT19, CYP4F22, NPB, CXorf49, LMX1B, GOLGA7B, WNT7A, MEI1, GRIN2C, TRIM74, EDIL3, SUGCT, CDK3, ADGRF1, AKR1B15, TWIST2, MAGEA4, FAM25A, TMPRSS2, TM4SF19, SPOCK2, SHANK2, PI15, GALNT13, LDHC, KLK8, KIRREL1, CNGB1, CBLN2, HSPB3, CLCA4, MYOM3, CBARP, MAMDC4, COL19A1, RNF128, NAV3, GCNT3, BARX1, CSPG4, KLK7, CXorf65, GZMH, ACBD7, YBX2, TMEM255A, RANBP17, RBM24, MAP7D2, CDHR1, PRODH, FAM25C, MESP1, FXYD2, MFAP5, PSORS1C1, TRPV3, MYCN, CPA4, PNPLA1, SPRR2B, TSPOAP1, GALNT6, PABPC4L, RNF150, MET, SFRP2, KRT75, SHISAL1, AMOT, AKR1B10, SLITRK6, B4GALNT1, CLGN, RALGPS1, C22orf31, NIPAL4, CNTD1, SPIB, MYBPH, VIT, MYOG, FLRT2, PRSS23, SH2D5, IVL, DDN, C1QTNF4, CARD10, LCE3D, TMSB4Y, GAP43, ADAMTS12, IPCEF1, FOXA1, DNAAF3, IRX6, INSM1, PKIA, BPIFC, POU3F1, MYO5A, CHRM3, PCDHGC3, FAM81A, CCDC180, DSG1, LGALS7, CRIP3, ARHGAP4, S100A7, PCP2, SPON2, SACK1A, KRT9, MME, SLC38A5, NRG1, ARTN, SCG2, ALX1, GPAT2, C8orf88, KCNS1, SP9, STAP1, THSD1, SPACA4, PCDHB11, KLK9, SHISAL2A, CHRDL1, UTY, SVIP, TCP11, PRRG3, ALDH1L2, KHDC1L, RBP1, MT1E, COL28A1, PNLIPRP3, AJM1, RPL3L, CRACDL, AKR1C2, USP9Y, EREG, ZNF831, FUT6, NUP62CL, EIF1AY, PLEKHG4B, IGFBPL1, FAM184A, SHOC1, ENPP6, UNC93A, GPHA2, PAQR5, DUOXA2, CDKN2C, GNGT1, B3GALT5, LIPK, TDRD10, MAGEA3, MOXD1, PDE4C, GDPD2, ZMAT1, KRT6C, FKBP6, M1AP, GRIN2A, IQCN, ZNF114, PCYT1B, TBL1Y, LHX5, LGI2, CSF2, SCML4, ITGA5, SYNPO2, DKK1, MFAP2, GSDMC, EEF1A2, FAM240C, PKDCC, ASRGL1, SIM2, TEX29, EFCAB13, COL4A6, PMEPA1, LIPE, FATE1, ZNF667, ALDH1L1, TNFRSF12A, PRR15L, SBK1, CREG2, UPP1, RIPPLY3, FOLR3, GSDMA, EPHX3, RHOD, DGKG, FOXRED2, SYT7, TCERG1L, MUC20, RAB38, SEPTIN3, ADCY5, MUC16, SLC22A3, KCNJ11, NSG1, CHPT1, GLIS1, ARHGEF26, COL1A2, CFAP91, ZCWPW1, EPHA6, SLC7A8, HEPHL1, SPATA18, MYH10, OCA2, HMX2, KCNK10, DKK3, SLC4A3, WDR97, FEZF1, CCDC177, WNK3, TTC6, NOXO1, NEFH, BRME1, NEURL1, DERL3, DOC2B, IGF2BP2, HOXD10, CALB2, BIRC3, DHFR, GKAP1, ST8SIA2, NLGN4Y, IGFL2, RDH12, PDPN, SYCE2, DPF1, SAMD3, F2RL1, POU2AF3, BDKRB1, FAM221A, SCNN1G, TRIM63, HMGA2, CELSR3, GPR137C, CLMP, GOLT1A, PTHLH, APCDD1L, DLX1, CRYAB, MDFI, MTMR8, MSMB, KLK5, NSUN7, DIRAS1, ALKAL2, ZFR2, CTTN, ABCA3, TREM1, GABRP, ARNT2, CDH16, ANO1, CPEB1, OXER1, ZNF365, C6orf15, KCNA2, CHDH, ADAMTS14, PDE6B, KRT15, TLL1, VEGFC, L1CAM, GDA, ESR1, ABCA13, FA2H, MACROD2, GLS2, DLX3, PRSS36, PCLO, PVRIG, GPC2, MYO3A, CORO6, GSDME, SMIM10L2A, HECW1, NOX5, SORCS2, BCAS1, DES, TMEM71, SLC26A9, CLCA2, PTPRN, UBASH3A, LARGE2, PROC, CEACAM1, SIDT1, S100A7A, GAL, SPRR2G, IRX2, MANEAL, ICAM4, TGFBI, MUCL1, TAGLN3, MZB1, COCH, SYNGR3, EPHX2, SLC38A4, LCE2C, LY6G6C, SLC60A1, HOXC13, ADH1C, KRT17, SACK1E, SULT1E1, ACKR4, IRX1, P2RY10, PNOC, RHOXF1, ZNF620, CHRFAM7A, SLC24A3, LGALS1, RNF32, SLC1A1, CWH43, KPRP, SLC5A12, SEPTIN1, TMPRSS11B, SOWAHA, LYPD1, CRCT1, FAM3B, ALOXE3, CHRNA7, TEX15, MMP1, SPINK6, PPP1R14C, PAX6, STATH, RNASE10, KLK14, PAEP, KLRB1, VNN2, YPEL1, PTGS1, ISL1, DPP4, FLRT3, PCDHGB1, GLB1L2, AKR1C3, B4GALNT3, MECOM, DPYSL4, ABTB3, GPR158, CHGB, SLC39A2, PHLDB2, GJB2, SYCP2, KLK10, GJB6, FRZB, LAMC2, DYDC2, PCP4L1, CARD18, SPRR1B, CFAP44, CCDC60, SAP25, SHISA8, MUC4, ZNF214, KLHL35, COL2A1, ZBED2, TDRD5, SMC1B, SLFN13, RIMS2, COL3A1, SMOX, CHRNA1, DMKN, ADARB2, ARHGEF33, FOSL1, FSTL3, SEMA6A, CASQ2, SLAMF9, NR3C2, CYP4F12, BNIP3, CDH8, NQO1, CCND1, FABP4, HOXB13, TRIM73, AKR1C1, KASH5, STXBP6, HTR7, NIBAN3, PGCKA1, AREG, MKRN2OS, KRT36, CASP14, ASCL4, PITX2, PARM1, SEMA3C, AHNAK2, PRSS12, SPRR4, SYNE4, TRPV6, SOX15, C2CD4B, SYNPO2L, MYO5C, ARK2C
Column: pone.0321631.s013.xlsx-Sup_Table_7-Row

Paper: PMC12011225
